Gene lists read by software from the paper's tables and supplementary files (Rummagene). Names were converted to human gene symbols, whatever the organism studied; row order is not kept.

Genes (13): FGF13, ITGA8, MET, CCND2, TGFB3, DUSP6, ITGA6, TGFB2, FGF18, CD14, WNT5A, IL7R, COL5A1
Column: main.nxml-Table_II-Gene

Genes (19): APH1B, TGFB3, COL5A1, IDH2, FGF13, EIF4EBP1, ANGPT1, SF3B1, ITGA6, VEGFA, MET, PIK3CB, TGFBR2, HOXA11, BNIP3, FGF2, DUSP6, WNT5A, IL11RA
Column: main.nxml-Table_III-Gene

Genes (11): VEGFA, SCX, COL3A1, SOX9, WNT5A, RUNX2, MMP13, MMP3, COL1A2, TENM1, GAPDH
Column: mmc1.docx-2-Gene; mmc2.docx-0-Gene

Paper: PMC12808988
